Paper: PMC10808239 (part 2 of 8)
Gene lists read by software from the paper's tables and supplementary files (Rummagene). Names were converted to human gene symbols, whatever the organism studied; row order is not kept.

Column: 42003_2024_5790_MOESM6_ESM.xlsx-1_Clusters-gene
Genes (2147): ZNF22, PRKAG1, MTPN, RALY, FAM107B, SERPINH1, S100A13, PTTG1IP, H1-2, PIK3R1, ATP5MC1, MEF2D, EIF3M, GTF2H5, GALNT18, MTMR11, MXD1, CNOT9, CNDP2, BEX5, FAT1, ATP6V0D1, PDGFRA, KDM6B, FASTKD4, MMADHC, PSMD7, RPA3, SERF2, FHL1, EBP, C1GALT1, NFIC, PABPC1, TCF25, PSMD14, CIC, CCNB1, ATP13A3, CREBRF, CCT6A, APOE, PLD3, RNF144B, GAS7, ZFHX3, BAMBI, RAB5C, TIMM17A, CDCA8, CASP1, BTG2, PTPRC, KIF23, CSDC2, CHMP3, ARPC3, MKRN1, LOXL4, PEA15, MRPL37, ENHO, RPS15A, HINT2, FLNB, LSM2, RPL28, CD14, SLC13A5, FBL, CFL2, FNIP2, PMAIP1, KIF20B, CD163, GCNT1, LMAN1, MICOS10, KIF4A, MRC2, PFN2, SPSB1, TRA2A, TMX2, DYNLRB1, NID2, CD82, TOX4, AK1, PLRG1, ATP2B1, CDV3, MYADM, B4GALT1, MPP1, FKBP4, PHB2, THBS1, TM4SF1, GALE, SMTN, IL17B, CD46, LY96, ITPRID2, BROX, SLC35E4, LAIR1, COPZ2, EID1, HDAC2, APH1A, ST3GAL4, RPL23A, THBD, MYO1B, UBE2Q2, RND3, CHADL, HP1BP3, ISG20, P3H4, CCDC68, POLR2G, USB1, PCLAF, TXNL1, POP4, CDC42EP3, KRT18, SOD3, GORASP2, RNASE1, FCGR2A, KANSL1L, SRA1, NUSAP1, SBDS, PTRHD1, STX7, PSMA3, COX17, OSTF1, AGTRAP, CCT5, ASAH1, CCL5, BCL6, FAM177A1, SSBP2, RPL18A, TCP1, CARD16, HM13, RHOT2, PDE4B, CLTA, IFITM1, INTU, ATP1B3, SAP18, CRELD2, NCK2, CORO1A, LARP6, ASPH, ZEB2, CENPH, LAMTOR2, TVP23B, CHMP2A, NIBAN2, UPP1, CCNA2, IRF2BPL, KCNK6, HBP1, GPC1, YY1AP1, TXN, P4HB, MYDGF, STARD7, NT5C3A, IMPDH1, DOK2, ZBTB43, OSTC, NUDC, TFPT, IL1RN, DHCR7, SF3B2, TGOLN2, ZFAND5, CAPNS1, CREB3, RPL11, CNPY2, CLEC7A, POGZ, PSMG1, SRPRB, C19orf53, CNIH1, RALGDS, PTS, CELF2, BIRC5, RBBP6, MAPKAPK2, ZFAND1, PPIL1, NDUFS4, LNX1, TAFA5, BCL2L1, NFIX, IFITM2, RASSF4, OSMR, RBBP7, RAB3GAP2, HNRNPUL1, BEX2, PEMT, MMP3, DNAJB6, SMAP2, SREK1, PDGFRL, SUSD4, SCARB1, HLA-DQA2, WDR1, TES, CD37, GLRX5, ENY2, PBK, PAIP2, LILRB4, TUBGCP2, WFDC2, INSIG2, BUB3, COMMD9, C12orf57, KPNA2, HMGN2, GPR183, PCOLCE, PLIN2, VMP1, EVA1C, NDUFB2, RRS1, NLRP3, KLF13, FBN1, CYTIP, CKAP2, C1QTNF1, FNIP1, ANKRD37, RNASE4, RPL31, HNRNPH3, HK2, CCDC34, PSRC1, CHI3L1, FOXM1, CZIB, C3orf70, ZCRB1, PLPP5, VAMP2, PIGP, C11orf96, MXRA8, DNAJB2, ABCA1, IQGAP2, FKBP3, NOSIP, SDF2, TSPO, RNF149, SNRPD2, ASPM, CD86, GSPT1, NBPF15, SGCE, DDX21, PPIF, RPS13, AIDA, SPOCK3, TMEM101, CCL28, CYSTM1, METAP2, PPIC, CBX3, ENTREP3, REXO4, LIMA1, ANLN, CCND3, ALPL, ARL6IP1, CYTL1, NDUFAF3, FABP3, MT-ND3, PLXDC2, KDSR, NRM, VAPA, ORMDL2, PGLS, STOML2, CEBPB, RPL24, TMBIM6, PTTG1, ALKBH5, PGK1, PPM1G, TPD52, MAN1B1, SORBS2, CDK4, PLXND1, CITED2, HNRNPA0, ZNF385B, GBE1, MLPH, CENPW, MLEC, LAMTOR1, UBE2B, NANS, GLT8D1, AMOTL2, MAP1B, TSTD1, MXD3, LIPA, CSGALNACT2, ACSL1, RPL15, SYNPO, ZNF385D, C19orf12, NDUFB4, ATP5MC2, SPC25, CD4, RPS18, UBXN6, SMIM26, ATP6V1F, PPP3CA, GPSM3, MRPL57, NCF2, CHD9, FCGR2B, MYG1, DNAJC19, HEBP2, TRIB1, PRR5, CDKN2D, FAH, NOL7, PILRA, TREM1, UBE2V2, MZT1, SLC44A1, RAB7A, ZBTB7A, LONP1, DHFR, VWC2, IRF8, H2AJ, KARS1, GSTM3, RNF145, REL, COBLL1, FCER1G, CDCA3, TCEA3, PMP2, FBXO7, PLCD1, TMEM47, LST1, RPS26, RBFA, UBE2N, CFAP298, SFT2D1, COL16A1, C1QB, CCL3L1, RPS12, PTGER4, PTGDS, ARHGAP11A, CXCR4, F2R, MRPL49, IARS1, PPA1, SNX9, FERMT2, TAF1D, PDLIM5, DNASE2, TMEM147, LDHB, SMCO4, TMED2, MTFP1, ADRB2, DHRS7B, FNDC1, RSL24D1, TMX1, SRPRA, SET, PPIG, MSANTD3, TACC3, TP53I13, DSE, GPX7, EPDR1, SGO2, JUND, RNF115, CREB3L2, RAP2B, CLIC3, FADS2, SLC25A4, UBA2, ATF5, COX6C, KIF22, RPS29, MRPS12, BHLHE40, SMIM5, MPZL2, EGFL7, UBQLN1, LCP2, DYNLL1, JADE1, RNF181, PTPN14, GNG5, REX1BD, SSR3, ZFYVE21, BAZ1A, COPS2, YBX3, SPNS1, VSIG4, RRBP1, SURF2, MBP, RPL13, CENPK, HLA-DMA, CSF1R, NCKAP1, GK, RPL3, THBS2, SURF1, CALM3, ERF, CHI3L2, TMBIM1, R3HCC1, NGRN, PRKCSH, PNO1, EPAS1, RBMX, KMT2E, HNRNPM, TMEM208, NOL3, FSTL3, APOD, DAAM2, HNMT, TPRKB, ANKRD9, YIPF3, LPAR6, WWTR1, GCC2, COMP, MTA3, SERPINF1, BOC, LTAP1, CDC73, PEBP1, RCN3, BSG, PSMD12, UXS1, FGF7, CNN3, C1orf21, BAG1, RBM8A, SUMO2, DNAJC1, EIF2S1, LIMS1, FAM120A, NGEF, LRRC59, DSP, ADAR, H1-0, CKAP2L, DNAJB11, LCN2, IL16, STK17A, WSB1, SLC1A5, TREM2, BEND5, MYL6, PLK1, CBR1, KDELR1, SIRPA, TMED4, BZW2, BNIP3L, COL7A1, SEMA3B, PAPOLA, IGFBP5, ARHGEF2, TMEM214, TROAP, RFK, FBXW5, SEC62, AURKAIP1, TPM2, KIAA0040, CDC42EP1, SERPING1, GAS6, NRP1, WDR4, SAT2, BFAR, SMIM14, COX14, DDOST, ATPAF2, ARHGDIB, SH3PXD2A, COA8, PRDX4, IFITM5, AIF1, TPBG, BAX, RIOK3, RNASET2, IFRD1, EGLN1, C1QA, GAR1, WHRN, COX4I1, CHCHD5, RPL35, BMP7, RNF144A, PFKFB3, CFLAR, SDC4, CTNNB1, B9D1, LGALS3, PNMA5, SLC11A1, CITED4, SHC4, A4GALT, RPN2, STAB1, OST4, CD9, VMO1, PSMB2, AP1B1, TBC1D17, NUCB1, LRRC75A, PPP1R1B, ILK, NFKBIA, PKM, RPL23, VTI1B, GATAD2B, BCAP31, SLC25A38, CDKN2A, DDR2, ERLEC1, TYRO3, LOX, ZDHHC9, LSM7, SRI, DDX17, SNAPC2, TMEM38B, RUVBL2, ACP1, ARG2, LEF1, SLC26A2, ARHGAP18, CDA, RAB32, ZWINT, COXFA4L3, FRZB, SPCS2, MEF2C, PA2G4, ATAD2, TMEM63A, TAPBP, GSTO1, MMP1, RPL36AL, MSR1, MED19, AMD1, SERPINA1, PNISR, FAM174C, AAK1, PPP1R14B, ARHGDIA, PAM, PIMREG, KLF10, PPP1R12A, AP1S2, UQCRQ, FKBP10, VAV2, CALB2, VIM, ITGB1BP1, TK1, AFF4, TXNIP, FABP4, S100P, DDX1, USP12, IVNS1ABP, SINHCAF, NGDN, TUBB2A, TAGAP, NPL, LRP1, TMEM134, ITGA5, DDX42, RAB10, FKBP8, LHFPL2, CHCHD2, EIF5, POLR2J, COX6B1, NDN, RNF13, NDUFA8, PHF19, CD83, PCBP2, SYNGR2, APP, DPP7, EIF2S3, CISD2, NMT2, NDUFS8, DYNLT1, ZNF593, DNAJB4, TP53I11, SSBP1, SAR1A, MKI67, FRMD4B, PSMC1, PRKAB2, KCNG1, TNFAIP2, GNB1, CD151, RNF130, PRUNE2, MORF4L1, CNPY3, MYH9, TNFSF13B, RPS14, ADAM8, TMEM106C, HMGN1, COX8A, ATP6V1H, NMU, PDPN, PTPA, SIL1, PDCD6, KRT14, ADGRG1, MATN1, EXTL1, SPG21, CHPF, CORO1C, ELN, EIF3E, SERTAD4, PNRC1, CMTM6, RSU1, TLK1, CAV2, HOMER3, COPS8, TFPI2, CLTB, TMEM43, PLS3, PER2, DPY30, EIF5B, ABLIM3, RB1, PDIA4, BLZF1, UQCRFS1, BID, TMEM123, SIVA1, NCOR1, MRPL34, SLIRP, STX10, CHRDL2, CCNB2, MYC, TSPYL2, CMTM3, ARL5A, CLSPN, EIF1B, POLD2, UGDH, TSPAN13, MOB1A, STK4, SLC38A3, GET3, SRPX2, HMGCS1, YOD1, EEF1A1, MRPL18, TWIST2, CDKN3, TECR, SELENOW, HAPLN3, PRKAR2B, TIMM8B, RPS3A, COX7C, ALDOC, PITPNB, LAMB2, RRM2, LMNB2, SMARCD3, YIPF2, TNNT1, ATP5IF1, ATP1A1, BIN1, PDLIM2, CALHM6, STK17B, DAB2, BCAR3, GPRC5C, CRELD1, BRK1, CCL20, GNA13, KLHDC2, TGM2, DUSP14, ZNF385A, UBE2T, RTRAF, LUM, HCST, ZFP36L1, RPL26, TMEM11, RBM42, TIAM1, GLB1, C16orf89, NBPF20, PHF1, NDUFA6, XYLT1, MAD2L1, ARL3, TCF4, SMIM7, RPS23, CSRP1, PGAM2, MVD, CBFB, BCAS2, PGAM1, C1orf162, BRMS1, NUTF2, RAPH1, CTSL, ATP5F1E, COL27A1, MT3, OCIAD1, CHST3, SIK1, SCUBE3, MAP3K13, TRAF4, P3H1, CNN2, AKR1B1, MT-ND5, BABAM1, ERG28, TMEM97, SYT8, TNFAIP8, TBCB, SPR, PCNP, KLF7, ANP32E, MGAT4A, CH25H, USP16, CXCL2, RABAC1, CTSS, RPS5, G0S2, PCBD1, RNH1, DYNLT3, JTB, SLC14A1, VAT1, RER1, POLR2I, SUPT4H1, NOVA1, RARRES2, CCDC85B, SPTSSA, C1orf198, SNU13, HAVCR2, TMEM120A, TRIR, SRGAP2B, NDUFB11, VKORC1, IFT57, FOSB, IGFBP4, PPT1, HOXB2, EMP2, SGK1, HES1, HABP4, EGLN3, RPL21, YIPF4, OMD, ELP5, RACGAP1, SDR39U1, MS4A6A, UBE2C, CPXM2, CTH, GLIPR1, COL11A1, RAB34, CCT4, ADAP2, CSTA, EVI2B, HSD17B12, SRSF6, A2M, NUDT4, DNAJC4, GLRX, COPZ1, CALD1, TCEAL9, PHGDH, RPL8, NDUFA3, CHMP4B, CERCAM, SQOR, C1orf56, CDK6, AAMDC, SNN, SGO1, SNRPB, GLS, RPL30, HBEGF, H2AC25, GMFG, GDI1, MYO9B, UBE2H, NFE2L1, GGH, FGFBP2, HMMR, CD74, SEPHS2, HNRNPU, WDR26, STX5, UFD1, TANK, SLC38A1, TMED1, WNT11, NUDT14, PIGS, ITGAX, FOLR2, NFKB1, NDUFS7, SRP9, COQ10B, GATM, NAXE, TMEM160, EMC4, ATP6AP2, DIXDC1, LCAT, RPL9, RUNX2, PSMA4, EDF1, SPINT1, SLC20A1, CDT1, EZR, RAB28, MMP24OS, SQLE, CAST, ANGPTL2, PSMC4, MCFD2, NDUFB9, NRN1, MEA1, IAH1, NUF2, RPLP1, PIN1, PARL, BCL2A1, ARPP19, PIP4P1, TENT5A, HSPB6, IQGAP3, MRPL23, NSFL1C, HDLBP, TRAPPC3, ENTPD2, EMC7, AURKB, UGP2, ADAM15, ENPP1, GALNT1, COX7A2L, CRIM1, CD93, CEP55, PDK4, TPM1, MRPS21, TAOK3, IRF1, SPON2, BGN, SHISA5, CCDC107, HSPE1, KHDRBS1, CXCL8, CCNI, NR3C1, FOSL2, TUSC3, HAX1, ATP5MF, KYNU, TMEM256, LAMC1, PARP1, PRRX1, BRI3, SARAF, FLII, OPTN, PSMB4, TMEM183A, DTYMK, DESI2, TIMM10B, FAM89A, EMG1, CD48, RILPL2, LY6E, ATP5F1D, RFXANK, ATP6V0B, HLA-DRB1, PITX1, GTF2F1, SRSF7, CENPU, PHKG1, FNBP1, SNRPF, BICC1, VWA1, HLA-DQB1, FAM43A, IQGAP1, NFIA, MRPL14, HNRNPAB, B4GALT7, TIMP1, TTYH3, AGA, PHLDA3, PRDX2, FOXC2, BOK, KRTCAP2, NDFIP1, PTPN18, CCZ1, COL1A1, LY6K, FSTL1, RAPGEF1, ARC, C5orf24, ASS1, GNS, FAM180A, HSPB8, RBCK1, HCLS1, PSMD13, GPC6, YWHAG, HADH, PRELID1, FERMT3, EBNA1BP2, OTOA, CSPG4, PLAGL1, ELOC, RCN1, ATP5F1C, TSPAN6, OGFOD3, MMP13, KHDC4, RRM1, ITM2A, MGLL, PTPN1, PAPPA, SERPINB5, CYBRD1, NDRG2, CDC20, ATP6V1G1, EPB41L2, RPL10A, LY86, IL1B, MIDN, SEC14L1, PLAU, AK6, RIPK2, ID2, KRT10, OTUD1, AP3D1, USP14, FNDC3B, PYGB, URI1, PAPSS1, PEPD, ACIN1, MATN4, TOR1AIP2, STK38L, DEDD2, HMGB3, PHF5A, HS3ST3B1, EXT2, SGTA, SCO1, GMDS, CYP1B1, IL32, THEMIS2, SHMT2, AURKA, PDLIM4, MANF, EBPL, CSRNP1, SUN1, DAZAP2, SPOCK1, MMP7, APMAP, NACA, NDUFB7, SLAMF9, RPL29, TMEM248, TUFM, ATP6AP1, FOXO3, RPS20, TOLLIP, TMPO, GADD45B, SCPEP1, TRMT6, COLGALT1, MFSD1, SMAP1, CD99, FAAP20, COX6A2, DEK, YJU2B, KDELR3, SEZ6L2, ASH1L, OS9, ELOB, WIPF1, SOX9, VMA21, ARRB2, SNRPG, ID4, EIF3L, TMEM9, FOXA2, STC1, DSC3, RPL10, DMAC1, LITAF, TRIP13, PRPSAP2, TRPV4, KCNS3, UBXN1, CDC37, MBD1, CCND1, TMEM42, FARSA, HSD17B11, CCDC59, SEC13, WDR83OS, CLN8, FOXN3, NUDT1, ELK3, HAPLN1, MAP2K2, SEC61G, RARG, UHMK1, UQCR11, HLA-DPB1, SLX9, DGUOK, PELI1, DEPDC1, KIF14, SLC25A36, IL6R, RNASEH2C, MAP3K2, RUNX3, COPS3, CUEDC2, HIGD2A, TMED10, ATP1B1, KIF9, LCP1, ARMC10, FYB1, MMP23B, ERP44, SURF4, MND1, RPL38, PRDM1, ELL2, ANXA4, TOM1L2, ZKSCAN1, SNRPA, NOP10, THAP7, ETF1, TOB1, ABL2, ITGAV, TPX2, CENPF, TSC22D1, CCL2, HJURP, S100A9, TRPV2, ARPC2, AATF, COL14A1, ITIH6, TRABD, MYLIP, GOLPH3, FKBP11, CSF2RA, OGFRL1, SHC1, STRAP, CCNO, WTAP, LSM8, VASP, FIBP, FCGR1A, MPZL1, CAMLG, GPC4, ALOX5AP, ARSI, CTSZ, RHOBTB3, PCOLCE2, PSMC6, NEK2, EDIL3, RCN2, SEC61A1, CAMTA1, NDUFAF2, RHOD, MAP3K8, SNX10, SDCBP, TTC3, RGS10, TRIP6, RBM47, ZNF331, HIP1, SFRP4, ESF1, OTUD7B, NUDT2, MGST3, CCS, HSPA9, AMPD3, BEX4, CA2, TOMM40, DUT, BOLA3, SLC16A10, GSN, KDM3B, CFH, RSPRY1, IFNGR1, ABRACL, EFEMP1, CBX1, ITIH5, CHLSN, C5AR1, MAGEH1, CLIC4, PRRC2C, CYB5R1, CXCL1, CTSA, NME1, LOXL2, TMEM176B, GDF10, AZI2, MBNL1, FKBP1A, DSG2, ATP5PO, SAFB2, CHPT1, CD79B, SEC23A, C11orf24, PCNA, PET100, RBFOX2, MMP9, GFPT1, PXDN, SERPINE2, DUSP6, VDAC2, ATN1, POMC, HMGXB3, EIF3K, DPCD, CAPS, HNRNPH1, PRC1, ECSCR, HTRA1, AKAP12, RRAGA, NCOA4, H2BC21, CPNE1, CHMP5, TMEM119, ATP8B2, FMNL1, ACTR3, PSMD11, YBEY, HCFC1R1, GNG11, HPCAL1, CHSY1, LARP1, FCGR3A, HIGD1A, MYO1E, GDI2, ENPP2, POMP, MYO10, STK26, CAP1, PSME2, VASN, ZNF267, B3GAT3, RPL35A, ATOX1, H2AX, CHST8, IFNAR1, NDUFS6, CHST12, PDCD4, TPT1, SRRM2, ADK, RAB4A, MS4A7, WARS1, UACA, SREBF2, ITGA10, SNX2, LEPROT, GUSB, USP22, TPP1, DNER, EMC3, ARPC5L, PLA2G2A, CLEC2B, GDF15, SEC11C, GLO1, NR1H2, SNRPB2, NAP1L1, MAFK, P3H2, EIF4A3, PTPRE, BANF1, HNRNPD, TMEM220, ASPN, MICOS13, TRPS1, DRG2, VAMP4, IMP3, RAD51AP1, SCD, RAB20, AEBP1, DRAP1, CSNK1E, PSAT1, RPS3, MCM7, CHCHD10, RPS28, BTG3, C1orf122, TSSC4, CARM1, RPL17, GPNMB, SEL1L, DLX4, PTPN6, TAF12, SFT2D2, AHNAK2, RALA, ABI1, C1QC, HLA-DRA, RBP4, BNIP2, ERP29, MMP2, RASGRP3, MED13L, STX8, PHACTR1, ANXA2, GNAQ, MTURN, COLGALT2, E2F4, PRDX5, PALLD, C9orf78, FAP, FHL3, SAMD4B, KISS1R, KCTD5, TPST2, HEXA, KAT5, CYB5R3, HLA-DPA1, TMEM219, CD68, PDE4A, COX10, CYB5A, ADAMTS1, IMPDH2, RPL5, CMIP, YIF1B, RPL14, IDS, ABI2, RPL6, GID4, SOD1, CD84, FN1, CCN6, CDC42SE1, YBX1, CYC1, PLEKHA5, ACP5, VDAC1, TTLL4, WBP2, TIMM44, RAI1, CXCL3, FRMD6, PCMT1, FKBP5, ENSA, WASL, FAM13A, PSMC3, MFAP2, HIF1A, MAGOH, PIM1, USE1, CSTB, KRABD1, UBE2E3, HLA-DMB, RPL27, AARS1, LRRC8A, CRYAB, SEC61B, EIF4B, TNFRSF10B, STAU1, TMEM98, RABGGTB, RNF5, TOP2A, GTSE1, ARL2, TAX1BP3, NAV1, ATP5PD, SUMO3, TYMS, CMPK1, TNS1, CRTAP, C6orf89, UPK3BL1, ZNF292, UQCRB, RPS25, LYZ, FBXO2, GTF2E2, SRGN, HSPB1, SDC2, CNFN, SPCS1, RPL19, ASF1B, ARL4A, SUMF2, FGL2, DNAJC15, ERCC1, DCTN3, YIF1A, RASGEF1B, CMSS1, SERPINB9, TMEM204, SLC35B1, PRCP, MCUB, IGSF6, SLC43A3, HPGDS, TIMP2, CD300A, POLR2L, SLC39A7, NLRP1, TAX1BP1, MRPS6, M6PR, GIPC1, TMCO1, YWHAZ, SDF4, NR4A1, COXFA4, UNC5B, SND1, METTL9, ATP5MC3, SCOC, RPF2, CCDC124, SRSF2, TMEM179B, PRPH, DTWD1, EMILIN1, GRPEL1, ZNF430, CD55, PRXL2A, RABGGTA, KIFC1, ATP5ME, PRKCZ, GOLIM4, ETS2, INAFM1, GPN1, TIPARP, CHID1, CYRIB, S100A16, MAPK6, ITSN2, MCL1, MTIF3, RHOG, PID1, RPLP2, PGP, EXOC3, H4C3, TWF2, ARID5A, HAGHL, VAMP5, LDHA, BAD, GRB2, OSBPL1A, MDFI, CTSF, SMPD1, TTC1, EFHD2, EPS8, LTBP4, ATRAID, PCSK1N, RPL39, HACL2, RPS4Y1, DLX5, NEU1, TNFRSF11B, EMX2, RPL32, HSBP1L1, CRLS1, SUN2, CHD2, LMO4, LIX1L, TNS3, PXMP2, AXL, ETFB, TRIM47, ERGIC3, TTC19, SEC22B, CENPA, PLEKHF1, RASD1, MFAP4, TSPAN3, NCF4, MID1IP1, TUBB6, CHAD, KLF5, MYLK, SH3BP4, TJP1, ZBTB16, FPR3, AFTPH, NDC80, BCL2L12, HMGN3, PCBP1, RNASE6, ELAC2, MICA, TGFB1, PXDC1, ARHGAP5, MPG, CCL3, HAPSTR1, TRMT112, SPRY2, C11orf58, PHIP, PDCD5, EGR2, MS4A4A, COL2A1, PHLDA1, CHMP1B, XRCC6, ATP6V1C1, RBM39, ENG, SAA1, TRAPPC2L, LMCD1, GEM, PSMA5, BARD1, PODNL1, PRR13, RAP1A, CKS1B, PERP, TNF, RNF126, PYCR1, WDR33, FXYD6, SSR4, PSMD4, TMEM50B, NTRK2, RBM3, SLC52A2, ISYNA1, FAM234A, ADI1, NOP53, PPP1R3C, MDH2, AIMP1, NBPF11, PIGK, CAPZA1, TUBA1B, PPP1R14C, CTSB, SOCS2, CREG1, SERINC2, SP100, CSNK2B, ZNRD2, RAC2, MGAT1, ADGRG6, GNPNAT1, ELF1, CD44, EMC2, IBSP, TSPAN4, FBLN2, GPR153, LOXL3, SMIM30, SMOC2, OBSL1, DOK1, FLCN, COTL1, PKMYT1, RPS19BP1, FST, SECISBP2L, ZC3H15, SCN1B, PEX10, UBE2J1, SMC2, KCTD12, GABARAPL2, RACK1, RPS27A, HRCT1, ULBP2, PAFAH1B3, DTD1, RTF1, MRPS18C, ELOVL1, POFUT2, TRIP10, CAPN2, PSMC2, MRPL54, PDIA6, BDH2, NMB, POLR2K, RPS21, IKBIP, TMEM14C, PLAAT3, PYGL, CD53, GOT1, RPL37, TYROBP, DPYSL3, QKI, TSC22D3, PPP1R16A, TGFB1I1, GTF2I, MSI2, MESD, GPM6B, BIRC3, CHP1, LENG1, EXOSC5, SNTA1, DYNC2I2, SLC39A1, IDH3G, GOLM2, CBX6, SNX5, POLR2C, GPSM1, MIMS2, SAC3D1, CXCL16, RTL8C, C1orf35, JAM2, TIPE3, CDKN1C, PLEKHO1, LGALS9, ITGB5, TSC22D4, FLOT1, ATP5PB, CTSK, MAP1LC3A, SREBF1, PARVB, GINM1, RNF213, TUBG1, NDUFC1, CDK1, PIM3, KNSTRN, SWI5, SELENOF, TMED3, SERTAD2, UCP2, DAP, RBMS1, XPOT, ITGBL1, STXBP6, WIPI1, TATDN1, SIRAL2, ZNHIT1, NIBAN1, NFKBIE, TNFRSF14, C5orf15, SKA2, MTCH1, CSNK1A1, ITGAE, ETHE1, PSMC5, WAS, CENPE, CENPN, PLEK, RAB11FIP5, RGS19, NARS1, C1orf54, MPRIP, PIGL, RPL12, RETREG2, CTSH, TALDO1, ACTA2, RBM11, ANKRD11, EDN3, ARID4B, SOX4, TTLL7, ARRDC1, ATP6V1E1, BRD4, TNFAIP6, PMP22, NAA38, BUD23, SAMSN1, ESYT2, SERP1, METRNL, SLC12A4, NIFK, SPI1, LTC4S, MPHOSPH8, MGMT, HTATIP2, CISH, PSMD8, STX11, MIEN1, HYAL2, CYCS, RPL22, BCAT1, CDCA4, ALDH3A2, MT-ND4L, GHITM, IL1R1, CCL4, PPDPF, HDDC2, MCUR1, LRPAP1, COMMD6, ITGA11, FADS1, CCNL1, PDLIM7, RAET1L, ITGB1, ZSWIM7, GADD45G, CLU, TXNDC17, PPIB, HMGB1, CREM, KLF6, ARL8A, SLC39A14, TPR, ECM2, FABP5, BRMS1L, INHBA, ADAM9, TLE5, IL10RA, SLC35B2, IL18, PTH1R, HLA-DQA1, PACSIN2, B3GNT7, SLC2A1, CCL4L2, SLCO2B1, TIMM50, CAMSAP2, KDELR2, RPS17, SRM, PDGFRB, RPS10, P3H3, RTN4, SQSTM1, CPEB4, SLC29A1, EMC9, RPL27A, RGS1, PHLDA2, TRAPPC1, NFATC2, COPA, LYRM4, LACTB, ESD, RAD21, LYNX1, GPR137B, TNFRSF1B, MYL9, HSPG2, NDUFA12, ZFP36, TCEAL2, SKIL, SMC4, DDX5, RALBP1, UBE2D3, CAMK2N1, CDIPT, CTTN, SNAP29, MEF2A, CYRIA, SYNE2, MAOB, INSR, SNRPC, LYN, GMNN, CUX1, SLC16A1, C1S, PPP1R18, GPX8, TUBB2B, COL4A2, JAG1, H3-3B, SCARB2, SSR1, CALR, ARL6IP5, FCGRT, TPST1, DIAPH3, PIGT, REEP3, RAP1B, ARL6IP4, UNC93B1, RPL34, CDCA5, VAMP8, CD63, PSMB3, PSMB8, AGPAT2, ZNF622, ADRM1, GET1, APOC1, CCT7, EMP1, SSPN, COX5B, LTBP2, RBM23, HNRNPC, SNF8, KLF9, TOMM20, SMAGP, TNFAIP3, MAPK1IP1L, FGF2, DPM1, ANPEP, ZBTB20, PTMS, SLC39A13, CCDC71L, CD109, TOP1, GTF3C6, FOXA3

Column: 42003_2024_5790_MOESM6_ESM.xlsx-2_Foetal_femur-Unnamed_0
Genes (1676): MCM4, LOXL4, COL14A1, MT-CO3, DLC1, LRCH1, ANGPT2, C5orf34, PSIP1, SLC16A1, STAB1, KMT5A, SDF2L1, CDCA4, PFDN5, ATRAID, HIF1A, RPL11, S100P, FNDC1, COX7B, SRP14, TRIM59, ARL6IP6, PIP4K2A, TP53I11, P3H2, TMEM204, CHCHD2, TMEM184B, RESF1, NEK2, RFC2, PRDX4, LSM8, PARP2, HAGH, COX17, PDE8A, DHCR7, FAP, SLC25A11, UBE2S, MZT2B, HSPA8, SMAD6, TMEM258, SUPT16H, SHB, USP1, ATP1B3, PHC2, HEY1, KDR, LEF1, TUBG1, CIT, OSBPL1A, FBLN1, CKS2, FAM91A1, CENPT, AP1AR, NDUFAB1, GPN3, STC2, GTSE1, SNRPB, CD59, ITPRID2, GPSM1, COX5B, NFIA, SH3BP2, PLVAP, KCTD15, ATRNL1, FKBP7, ASS1, DOK5, VAV3, EGFL7, ANKRD37, DCN, TMEM18, ATP5MK, RPL18, TIE1, TMED5, PLAAT4, CALM1, RASAL2, CCNB1, PHTF2, COL11A1, NFKBIA, RPS3, LRRFIP1, MT-ND3, BTG3, RRAS2, AGPAT5, PDLIM4, SQLE, COX6A1, NOTCH4, EIF3G, ARMC1, RIN2, TAGLN, PPIB, SUN2, ZNF467, RPL23, WNT11, RASSF1, NDUFA1, RPA3, NEIL3, RANBP1, KDELR3, RNF19A, VIT, CREB5, TACC1, PDCD5, GRB10, SPOCK1, CBX5, FOXP1, HMGB1, ZYX, CNPY3, COMMD4, TMPO, B3GAT3, H1-4, UBB, ANKRD10, NAV2, PLCD1, VDAC1, MGST1, EXTL1, PA2G4, RXRA, FNBP1L, ARPP19, RPS27, TCF19, STAU2, PCLAF, SLC7A5, RALBP1, CEMIP, HEG1, RORA, SLC25A37, INSR, HDAC9, TRIB2, PIM3, PTX3, GPAA1, SKIL, CRELD2, BAZ2B, UFD1, HIC1, GPT2, SPTAN1, GADD45A, SOX9, TIMP4, ALYREF, ARHGEF12, PHPT1, SPC24, EMCN, MCF2L, BASP1, KNSTRN, FLOT1, TAMALIN, CXXC5, LYSMD2, ADGRG1, TNFSF11, RECQL, MTFP1, VEGFC, TTLL7, BCAM, CMTM8, MIS18BP1, EIF4A3, PARD3, PPIC, ADAM9, SERPING1, CNIH4, PHLDA3, WDR54, NAP1L1, TP53I3, DNAJA4, SLC25A5, MECOM, COL27A1, HSPA13, MAP1LC3A, ZFYVE21, TAX1BP3, RPS15, PDGFRL, ITGA2, KLF12, GDI2, ACYP1, KCNK5, AHR, ADCY4, SACK1D, LMO2, IL17B, TPGS2, WNT4, FYN, FLNB, RPL37A, CALD1, SNU13, COX7A2L, TET1, ARHGAP44, PXMP2, RACGAP1, TECR, ITGB3BP, KIAA0586, PRDX1, SNX18, MXRA7, KIF23, ANGPTL2, XRCC6, NECTIN2, LSP1, CFLAR, SMG6, EFEMP2, RPS18, RSL1D1, NRN1, SLC39A10, PML, RBM8A, SF3B6, IQGAP3, RPL41, EZR, CDK5RAP2, ARHGAP18, SLC2A3, TCEAL2, CENPU, S100A4, COL1A1, ITGAV, DRAP1, NONO, P4HB, NGLY1, CDKN1C, RPS29, CHST7, CNKSR3, ANXA5, BUB3, SOX11, MZT2A, SERPINA1, RUNX1, MAST4, H2AZ2, EMP3, CBX1, MCM3, NCOA7, APOE, SH3BP5, JCAD, NOG, PHC3, TNFRSF10B, IAH1, B4GALT1, PLK1, COX20, NDE1, TGIF1, CENPO, RASSF2, RASIP1, CTDSPL2, LOX, SNRK, SERF2, KLHDC3, UCMA, DDR1, WDR76, CD93, TBCA, RPL36, EMC9, IGF1R, IER3IP1, CKS1B, PKM, ZSWIM8, FRMD4A, ZSWIM6, KAT6A, UBE2C, ORMDL2, ARPC3, PECAM1, THY1, MGST3, CMTM6, PPP1R35, PSME1, EPB41L2, COPZ2, TIPE1, LDHB, PTRHD1, ADGRF5, GPX4, RAD23A, NT5DC2, EIF3E, CCDC107, CORO1C, SEC11A, MT-ATP6, IL1R1, MAN1A1, GYG1, SPRY1, PTPRM, DDIT3, ECE1, ARHGAP26, MAMSTR, RPL35A, HOMER3, RBBP4, ARHGEF37, CNMD, SMOX, LRRC32, GINS2, UXT, SLC1A5, CDCA5, SNRPD1, C12orf57, SLIT2, KANK3, TIFA, SLF1, CERCAM, CDKN2D, TGFB3, RPSA, CPAP, MCM5, VGLL3, CDK4, MCM7, SIGIRR, CDC42BPB, ADAM15, FOXO4, BBLN, KLHL5, RMI2, ADGRA2, DLX5, GRAP, CLTB, PIP5K1C, MT-ND4, CSNK1A1, CKB, XYLT1, ARPC5L, MYBL1, CADM2, PTGES, EDF1, H1-10, MYO1E, EEF1B2, BMP4, SGO2, TTYH3, TMX1, NHERF2, HJURP, PHF6, SLC20A1, PLOD3, MMP13, FURIN, NUDCD2, IRF2, TCF15, EMP2, RPL36A, ESYT2, NBL1, SMC4, DUSP6, RALY, PTPRB, MXD3, PIK3R1, CRISPLD2, CLEC3B, H2AC14, BMP6, FOLH1, PGF, FTL, SLC3A2, PSME2, CEP192, PANX3, KCNE3, AKAP12, PCSK6, SEC61B, FIS1, SPRED1, SCIN, NPW, SARAF, TSPAN6, AP1S2, SLC27A3, PIMREG, UBE2T, BARD1, SLC75A1, TMEM101, HDAC7, TNFRSF1A, POLD3, OLFML2B, CLEC2B, CDCA2, NBDY, RPL22, NRM, RPS5, CD200, RPLP0, RPL9, SAE1, KALRN, EXOC5, RPS13, LCORL, RPS23, ADK, NOVA2, MIA, SYNE2, PCDH17, HYOU1, PAMR1, ESCO2, XBP1, DDIT4L, LYST, RNF26, TMBIM1, VOPP1, ENO1, MANF, WEE1, DDX39A, GSN, RIPOR1, EBPL, STARD3NL, PPIH, BCL6B, NTAN1, ADAM17, NCAM1, RBM17, PALMD, CEP44, F2R, UBE2I, MAFB, VCAN, AFDN, RIF1, ANKRD36, KCTD4, EPYC, ECM2, PARPBP, CALCRL, MELK, FBXO5, CDC20, EFNB2, LIG1, CENPC, DOCK6, ARL6IP1, IER3, ARHGAP42, DST, KRAS, ILF2, PSRC1, POLR2H, PTH1R, MAD2L1, DLK1, RPS4Y1, C1orf54, SGO1, ZMYM1, TJP1, SPATS2L, BRCA2, ILF3, RFC5, RPL13A, VPS13A, TMEM107, SDC1, SVIP, TXNDC17, ACAT2, CYYR1, HIGD1A, GRAMD1A, MZT1, SUB1, WWTR1, MATN1, RPS3A, JAM3, COX7A1, TSPAN14, CENPL, PRSS23, EEF1AKMT2, HMGXB3, TEX30, SRSF10, SCARA3, CYTL1, BEND5, CSE1L, UQCRB, RNASEH2C, SNX25, GNAI2, RPS15A, PARP14, MXI1, TFDP1, CRYAB, ECT2, SPTLC2, TMEM123, LAMA4, FOXO3, ACTL6A, BPNT2, ADGRL2, RPS14, CTTNBP2NL, CALM2, PHOSPHO1, RAPGEF3, PEAK1, RNPS1, TMBIM6, SOCS3, VKORC1, PLK2, MAGI1, PCOLCE, BLCAP, MEF2D, ZNF738, COL11A2, RAB31, MAP1B, PCOLCE2, CHSY1, MXRA5, DCTN1, CAV1, PCDH12, SHISA5, E2F1, TBX1, PPM1G, CA9, KIAA1671, GIMAP7, PARK7, EBP, PIEZO1, CANX, CLEC11A, CCDC141, MTHFD2, CXCR4, RBP7, KIF14, COX6B1, ARHGEF39, NENF, HTRA1, SKP2, HNRNPA3, ATP5ME, CENPH, SNX3, VPS8, H2AZ1, SCD, EVA1B, AVPI1, ID1, HOXC6, FOXA3, CDKN3, YWHAZ, PSMG2, COMP, MTSS1, FZD4, TNC, SMIM5, ATP5F1E, RAD51AP1, GABRE, KAT7, DLL4, HLA-DRB1, CYP1B1, CHCHD10, FLT4, ATP5MG, PENK, G2E3, CD109, UBC, EBF1, MMRN2, SIPA1, MELTF, GPC3, DIO2, RPS24, SLC18A2, LOXL1, SH2B3, ANGPTL1, GDPD5, EMP1, FMNL3, TSPAN9, NDC80, MNS1, TM4SF1, ERO1A, HCFC1, LUZP1, MCM2, WDR1, PRKD2, ZNF525, SOX4, RPS19, AKR7A2, PPA1, DOCK9, ASGR1, IPO11, CDT1, PDE2A, PRDX5, LOXL2, CDH5, SPIN4, DBF4, RTN3, MFGE8, TPD52L1, GGT5, DUT, COL12A1, WWP2, ATAD5, BCAR1, PTPRG, DNAJC13, FMOD, NCAPD2, KIF4A, PRKCH, HYI, UHRF1, HHEX, PITHD1, ARRDC2, SHCBP1, TMC6, VBP1, BLOC1S1, ARPC1A, S100B, KISS1R, RHEB, PPDPF, IL32, TNFRSF12A, FOXC1, ERH, EIF3M, RPL39, PCNA, TLN2, JPT1, VCAM1, KLF5, NDUFS5, CCND1, ATP5MC1, OLFML2A, TXN, PRIM2, SEMA3F, PRC1, VAT1, TOMM7, PXN, SELENOP, EIF3D, BRCA1, AFAP1, ZNF532, DIPK2B, RPS9, RPS6, ALPL, PIN1, COL9A2, ERG28, PXYLP1, RAI14, GGH, RAPGEF5, FIRRM, SYPL1, PRADC1, JUNB, DNMT1, H1-2, PSMC3, GNAQ, DCTN3, TALDO1, GCHFR, NFIB, ADGRL4, C1QTNF6, SSR3, HSD17B11, RCBTB2, GTPBP2, ROBO4, NDUFB4, FABP7, UQCRH, HSPA6, ATP2B1, STK39, SKP1, DIAPH3, PRKDC, CYCS, KIF15, TACC3, KCNN3, RBMX, MRC2, RFC3, LRRC1, TAF10, RPS10, ZDHHC12, JUP, FHIP2A, TLN1, PRR5, UQCR11, LUM, PSTPIP2, CNN2, NASP, KNL1, PROS1, BZW1, TYMS, TSPAN11, MRPL17, INSIG1, NUP35, NCALD, S1PR1, ARSI, RPS11, SH2D3C, COL21A1, RACK1, SEMA3D, RARA, ATP6V1F, CENPM, PER1, CA2, REEP4, PLEC, HDGF, EIF3I, CKAP2, BIRC5, RPL24, ITSN1, MPDZ, PREX2, BCL10, NUF2, H2BC21, CD63, SLC25A1, AFAP1L1, NNMT, CCDC77, RPS25, PPP1R18, KIF20B, OGN, HAPLN1, CEP97, BMP2K, RBMS1, RPL21, DYNC2H1, DUSP7, FAM53B, CAVIN2, SOX18, ITM2A, SMOC2, TCIM, RANBP2, FTH1, CNTRL, STK38L, HMMR, MORF4L2, C19orf53, MEOX2, ITM2C, TPX2, TGFB1I1, CAST, ATP5MF, ANGPT1, HECA, SNTB2, RABGAP1, CAVIN1, FAM241A, PAICS, BCL7C, HECW2, PGAP6, GIMAP4, CDKN2C, MCTP1, SSR4, RPL5, CHD4, EPAS1, THADA, RNASE1, DNAJC9, PLEKHG1, NYAP1, ADAMTS9, TSC22D3, MVD, MTHFS, RNF5, ETHE1, ESAM, CBX3, EIF3L, ANLN, WDHD1, COL10A1, BHLHE40, PGAM2, SMC2, EFNA1, TMA7, PEA15, FOS, CLIC3, C1QTNF3, GLS, DENND3, CPLX1, EHMT1, RER1, PITPNC1, BHLHE41, CD248, RPL10A, LOXL3, ANKRD50, SLC44A2, SGMS2, NPM1, PTTG1, ACVRL1, RCOR2, GGCT, SLC38A3, DDT, COXFA4, TNXB, MATN3, MRPS6, CDH2, DKK3, PANK3, AGPAT2, MMP16, DTYMK, MCAM, S100A1, CDC25B, BUB1, MGME1, FABP4, SELENON, CDV3, RPL8, JARID2, KLHL24, DYNLT1, EEF1D, LTBP4, RSBN1, NCAPG, USP31, CD81, CYSTM1, FAU, KHDRBS1, GAS2L3, ITPRIP, ORC6, RPL18A, C21orf91, VLDLR, FIBP, HSPD1, VEGFB, PCDH18, KIFC1, NXPH4, NUCKS1, SNRPD3, SHANK3, TUBGCP3, TSPAN18, HNRNPA1L3, KLF13, LMNB2, PLP2, PRRX1, C21orf58, BICC1, RGS2, SLC2A11, ARHGAP11A, BID, TPR, SLC38A4, KLF2, MACROH2A1, SNORC, GCNT1, BMP2, SLC6A8, ARLN, POLD2, CDH11, CPNE5, CNN3, SUGP2, RAPH1, COPRS, COL6A3, EFNA3, PPARG, GPM6B, POC1A, EIF3H, CCDC34, SKA2, APLNR, DCHS1, JAG2, STX7, AP1S3, RPS21, CSF1, ELF1, CRMP1, NUSAP1, MAFF, MRPL51, AURKB, ARHGEF3, MXRA8, MAP3K3, DENND11, CUTA, MPHOSPH9, GNAS, SYTL2, ZNF395, GMNN, SELENOM, TGFBR2, SMS, CENPF, PSMB9, MIDEAS, ITGB5, LDB2, SLC13A5, RUVBL2, TK1, SHMT2, FRMD6, CARD8, CA12, TWSG1, ELK3, MAP1LC3B, CAPG, SIVA1, VPS28, FAM43A, RPL15, RPS2, PEAR1, CD34, SKA3, SAP18, NRIP1, MYOF, PARD6G, TRIR, DYNC2I2, SPPL2A, TMEM256, PBK, TUBB, DIPK1B, KDELR1, GNPTAB, YIF1A, RPS27A, IGFBP3, TMEM255B, KNTC1, RPL17, HNMT, RPL19, GSTM3, FABP5, NRK, MYO15B, ZFAND2A, ZEB2, ECRG4, DDX11, CIP2A, RPL10, H2BC11, DEPP1, PODXL, RELT, DSTN, CD320, SSRP1, VMP1, MME, PALM, STRAP, TMEM119, AKT1, EIF3K, KLHL21, KCNMB4, NINJ2, RBBP7, PDE4D, AP2S1, HACD3, PRXL2A, CREM, SLC43A3, NPR3, ARL4C, SPC25, GMFG, MTSS2, GNG12, HNRNPA1, RAD21, EIF3F, DOK4, RBMS3, PTPRE, RPL32, ANAPC11, CD24, LTBR, COL24A1, ARHGEF28, YWHAQ, SCUBE1, NUPR1, HLX, CSPG4, JOSD2, CCP110, TCEAL7, RPL4, CENPN, CIAO2B, POLE3, CPM, TM4SF18, CENPK, RFLNB, QPCT, NRCAM, RHOD, RPL14, FABP3, ISG15, PTS, PDLIM5, TP53I13, ENO2, AXL, MAZ, FGD4, CEP295, STK17B, TUBB2B, GGA1, SRSF2, DOCK4, S100A10, HLTF, TRMT112, SNAPC1, KIF2C, RABGGTB, IMPA1, PSMC3IP, EFHD1, PDIA3, DEK, PRIM1, NDUFA11, DLGAP5, PGAM1, MMP11, NCAPD3, MAP4K2, DDR2, CCN2, FLRT2, SHC2, HACD4, OLFML3, RTRAF, HMGCR, ALKBH7, SMTN, IER2, LSM3, NME1, SORBS1, RAB3IL1, MMP9, GRIA2, JAM2, NPEPPS, MYDGF, INPP5D, ODF2L, ARHGDIB, H2AX, C1R, OAZ1, RRM1, COL5A3, C11orf96, HAT1, SF3B5, RBP4, RPS8, CEP57L1, NCOA3, SLC2A4RG, FLT1, SMC3, HELLS, PPP2CB, NDUFB7, IFITM1, RFTN1, CKAP2L, PLXNB2, FXYD1, MSMO1, DAPK3, PLXNB1, PLK4, PDE10A, COLGALT1, COXFA4L2, PINK1, RMI1, CDK2, SAP30, FOXM1, RPL22L1, CDKN1A, RRM2, TEK, CCDC18, ATP8A1, RRAGD, PLAAT3, RNF126, SLC25A36, HMGN3, TMED3, NAT14, ATP5MC2, DTL, KRT10, EXOSC8, CEP152, ENPP2, ROMO1, ABI1, HCFC1R1, MTUS1, SNRPG, GIMAP1, SOCS2, FAT1, ABCG1, RPS28, RSL24D1, RPS12, SRSF7, ANO6, MMRN1, MMS22L, ERP29, ISOC1, CLEC3A, EDNRB, INF2, WNT5A, F13A1, MFNG, CDCA8, RPS17, ATAD2, KIF5B, ZWINT, PPP1CC, SMOC1, RCC2, TWIST1, EIF1AX, E2F7, CEBPB, PCBP1, SPAG5, SERINC5, PSMB3, RPL6, TMOD3, COL9A1, CLDN5, CCNY, CITED2, TCIRG1, LIMK2, PPFIBP1, CAP1, RASGRP3, GUSB, ADAMTS7, RPL36AL, PRDX6, PDIA6, CDH13, ECSCR, FBN1, EXOC2, MAD2L2, SCRG1, MGP, SDCBP, MND1, KIF20A, PDCD10, EZH1, DGKZ, HMGB2, UBA2, NOTCH1, RPS4X, PAFAH1B3, HDGFL3, ANP32E, LRP1, ZGRF1, CDCA7L, SLC12A2, SPSB1, TOP2A, CCDC167, RHOA, PPP1R1B, CKLF, DEPDC1, THBS2, CENPE, BANF1, PRDX2, SET, TMEM106C, DAZAP2, CNRIP1, ANTXR1, LNPK, RAB11B, MEGF10, RPL30, NDUFAF3, ABHD17A, MYCT1, ZBTB10, ARID5B, RPL38, PHGDH, CAVIN3, FANCI, ECI1, CDCA3, TPI1, STEAP4, MON2, RNF213, TNFAIP1, IKBIP, BEX3, PDE4DIP, HPRT1, ACLY, SLBP, LSM4, PTPN13, CAPS, COMMD6, PDPN, RPL26, LAMTOR4, AGRN, LDLRAD4, NDUFB5, TPT1, ASPM, TUBB6, FGFRL1, ELOVL1, GREM1, PLEKHO2, LAMA5, SPARCL1, KIFC3, FGFBP2, WSB2, IL3RA, LRMDA, PLS3, CDC42EP3, GASK1B, TNFSF12, GNA11, CENPW, SAMD1, NEBL, SIRT2, CDC42, RCN1, NEURL1B, RPLP1, COL2A1, GARRE1, NET1, SPON2, RAB18, EFNB1, MEA1, YWHAH, MFSD6, FUS, ATP5MC3, SKAP2, KIF22, COL9A3, LMNB1, TSPAN13, CEP70, SLC25A4, CLMP, SOX7, MAP4K4, VWF, TFRC, RPL7A, LPL, CLEC14A, MCM10, BNIP3, EXOSC3, TUBA1B, AAMDC, IFT25, DHFR, MYL6B, ARL15, NSA2, KIF11, HYAL2, CENPX, SRSF3, HNRNPH3, CA8, HAS2, IHH, RPS16, PEG3, TMEM45A, TGM2, FGD6, CKAP5, ANKRD36C, ARL2, NSD2, HOPX, HNRNPF, TROAP, TOB1, IL6R, CTSZ, CCNA2, DDX51, ELK4, NAAA, PRELP, RAB13, LEPROTL1, SHFL, COA3, HMGN2, SH3BGRL3, FOXP2, BOLA3, FBL, CCNH, HSP90AB1, RPL13, MYL12B, CD44, TOPBP1, RPL34, TGFBI, TNFRSF25, UBL5, SRI, DDB2, RETREG2, TUBA1C, RAMP2, LRRC28, TMEM50A, EEF1A1, SNRPD2, NGEF, CD99, DYSF, NDRG1, PKN1, IVNS1ABP, CD2AP, AEBP1, CALM3, PAPOLA, MT-CYB, TMEM97, SIPA1L2, PLCB1, LGMN, RNF181, CCNB2, POGLUT3, SSU72, RUNX1T1, SMIM26, NOTCH3, PTGES3, TTK, SOX17, SVIL, LSM12, HIRIP3, NCAPG2, ZNF367, SULF1, CTSK, NEDD9, KDELR2, BUB1B, DACT3, TPD52, ARHGAP33, SSR2, WDFY2, DBI, LSM5, RNASEH2A, C12orf75, TMEM44, PPM1F, THOC3, CMIP, PHF19, H1-3, GPC1, CNTNAP3B, RARRES2, TMED10, EDNRA, LMF2, CHEK1, ENTPD1, RFC4, NIBAN1, DYRK2, CDK1, TPM2, LSM7, PMM1, AQP1, UFC1, RBPMS, SHE, COL1A2, RIOK3, RHOB, MED13, SERBP1, JPH1, MKI67, DGKE, SERPINI1, DCK, UBE2D1, LDHA, SLC8A3, CMTM5, ITPKB, TRAM2, RPL39L, UQCRQ, BZW2, C1orf198, CDC25C, NACA, EZH2, CSRP2, KLF10, GRK5, CMC2, SPAG4, SAC3D1, NPR1, HIVEP2, CENPQ, TNS1, RPS7, LMO7, SLIRP, SMAD1, DDOST, MT1E, HNRNPA0, CAB39, HSP90B1, UQCC2, ATP2C1, NDUFB8, PPP1R3C, TMEM230, RPL3, LGALS3, RAD1, ICAM2, SMCO4, RPL23A, UQCR10, CCDC74A, TMEM14C, SERPINF1, POSTN, NUCB2, KANK2, SMPD3, NDUFB10
